Paper: PMC7545956
Source: Rummagene, which extracts columns of genes from supplementary tables. Genes are given as human symbols even where the study used another organism, and not in the table's order.

Column: Table_1.XLSX-Sheet1-Supplementary_Table_S1_Primers_of_qRT-PCR
Caption: by the 2−ΔΔCt method (15). Primer pairs for all detected genes were shown in **Supplementary Table 1**  Click here for additional data file
Genes (13): TP53, CCNE1, GAPDH, XIAP, CCNB1, HSD17B7, CYP17A1, CDK2, CYP19A1, CDKN1B, CCND1, CDKN1A, HSD17B1
